Source: Rummagene, which extracts columns of genes from supplementary tables. Genes are given as human symbols even where the study used another organism, and not in the table's order.

Genes (16): AGRN RTN4 BDNF ATN1 PSEN1 PPARGC1A ROR1 MAPT HDAC4 ROR2 MKNK1 MTOR APP HTT LPIN1 PPP3CA
Column: 41598_2019_Article_49533.nxml--Protein_ID
Caption: predicted to regulate the expression of the differentially expressed proteins. Using IPA, we noted 1**3**  Top 10 upstream regulators for BA19 and CB that drive differential protein expression between ASD cases and controls based on downstream target expression changesUpstream Regulators for BA19MAPTAPPPSEN1HTTHDAC4MKNK1BDNFATN1PPP3CAPPARGC1AUpstream Regulators for CBRTN4MTORROR1ROR2AGRNLPIN1

Paper: PMC6739414
